Gene lists read by software from the paper's tables and supplementary files (Rummagene). Names were converted to human gene symbols, whatever the organism studied; row order is not kept.

Genes (44): ARID1A, CSMD1, FGF19, WRN, MTDH, SPRY2, AXIN1, CTNNB1, APC, ATM, JAK2, TNFRSF14, SORBS3, CDKN2C, DLC1, MYC, ARID2, ABL2, BCL9, CHD1L, PTEN, SMARCA4, TP53, POLR1D, CCND1, PIK3CA, EEF1A2, COL1A1, COPS5, NFE2L2, BRCA2, XPO4, MET, ARNT, BRAF, RB1, CDKN2A, CDKN2B, SMAD4, COX6C, PLPBP, TNFAIP3, HNF1A, SH2D4A
Column: CG-19-483.nxml--Unnamed_0
Caption: **1**  Gene sequences with their accession numbers and outputsMdm4BCL9ARNTABL2METCOPS5MTDHCOX6CMYCCCND1FGF19EEF1A2TNFRSF14CDKN2CARID1ATNFAIP3CSMD1DLC1SORBS3WRNSH2D4APROSCCDKN2ACDKN2BPTENSPRY2BRCA2RB1XPO4SMAD4HNF1AAPCPIK3CATP53COL1A1Sequence NameTCS2CTNNB1SMARCA4AXIN1CHD1LJAK2BRAFNFE2L2ARID2ATM

Paper: PMC6128386
